Paper: PMC9145623
Gene lists read by software from the paper's tables and supplementary files (Rummagene). Names were converted to human gene symbols, whatever the organism studied; row order is not kept.

Column: toxins-14-00294.nxml--Site
Caption: any other sites. Cylindrospermopsin was not detected at any site during the survey period (**Table 3**)  Result of toxin analysis using the enzyme-linked immunosorbent assay (ELISA) kit for samples collected at eight weir sites in Nakdong River (µg L−1)13 Apr.SJNDGMCGGGDSHCCH
Genes (5): CTSG, TCN1, PPP1R3A, NDP, C4B
